Gene lists read by software from the paper's tables and supplementary files (Rummagene). Names were converted to human gene symbols, whatever the organism studied; row order is not kept.

Genes (16): SLCO1A2, ABCG2, SLC29A1, NR1I2, SLCO2A1, AK2, SLC22A8, CDH5, AK5, AK6, CYP3A4, SLC2A1, TFRC, ABCC5, ABCC4, AK1
Column: 12987_2023_Article_507.nxml--Antibody
Caption: involved in maintaining endothelial cell junctions. To accomplish this, we performed untargeted proteomics following **2**  Protein copy number and concentration following 24-h treatment with cocaine (10 μM) or vehicle as determined by proteomics analysisCopy NumberCEACAM1COL6A1CTSBHPXICAMMIFPECAMPICALMNRP2VTNVWF

Genes (9): VTN, COL6A1, CTSB, VWF, PICALM, CEACAM1, MIF, HPX, NRP2
Column: 12987_2023_Article_507.nxml--Protein

Paper: PMC10777548
